Source: Rummagene, which extracts columns of genes from supplementary tables. Genes are given as human symbols even where the study used another organism, and not in the table's order.

Genes (15): LRP2 WWP1 EEF1A2 TSPAN33 CRIP3 TFDP2 SLC17A9 MYT1 CDKN1C CARS1 RMDN1 KLHL41 SLC22A3 SLC22A2 ZGPAT
Column: fgene-13-997302.nxml--Gene
Caption: which would have remained undetected if only colocalization of unconditional associations had been considered (**Table 2**)  Summary of colocalization of eGFR association known index SNPs and novel independent signals with posterior probability (PP ≥ 80%). (A-B) contain summary of colocalization of eGFR association known index SNPs and novel independent signals with a high posterior probability of colocalization (PP) ≥ 80% in at least one tissueTFDP2TSPAN33CTD-2651B20.4KLHL41LRP2RP11−288H12.3SLC22A2SLC22A3CRIP3RMDN1WWP1CARS1CDKN1CSLC28A2-AS1EEF1A2MYT1SLC17A9ZGPAT

Genes (47): OR10AD1 CCDC184 OR8S1 SLC22A3 SLC30A4-AS1 KCNQ2 H1-7 DUOXA1 SENP1 SIPA1 CST6 RREB1 ZNF641 DNPH1 OPRL1 CRIP3 LTBP3 SHH IRF5 PIP5K1B SHF SCYL1 GNMT COXFA4L3 PPDPF SLC28A2 EIF1AD BANF1 DDX1 ATP1B3 RNF7 MAP3K11 ZBTB46 CPNE3 TSPAN33 GATM LRRC73 RSPH9 OVOL1 RMDN1 VEGFA WWP1 LYLDT1 RGS19 TFDP2 DUOX1 RPL7L1
Column: Table1.XLSX-ST8-Unnamed_4
Caption: Click here for additional data file

Genes (44): CDKN1C SLC22A2 CCDC184 EIF1AD LTBP3 LYLDT1 GATM RMDN1 LRP2 SCYL1 CPNE3 TSPAN33 EEF1A2 SLC17A9 MYT1 SLC28A2 LRRC73 SENP1 CST6 H1-7 COXFA4L3 OR8S1 DDX1 BANF1 CARS1 IRF5 SLC22A3 WWP1 OR10AD1 PIP5K1B DUOXA1 RNF7 RPL7L1 ZNF641 RREB1 CRIP3 SHF ZGPAT DNPH1 DUOX1 SIPA1 TFDP2 KLHL41 OVOL1
Column: Table1.XLSX-ST9-Unnamed_4
Caption: Click here for additional data file

Genes (34): OR8S1 RMDN1 COXFA4L3 PIP5K1B ZNF641 LYLDT1 CPNE3 DUOX1 GATM SCYL1 CCDC184 WWP1 BANF1 DUOXA1 TSPAN33 SLC28A2 LRRC73 DNPH1 EIF1AD SENP1 OVOL1 CRIP3 RNF7 IRF5 CST6 OR10AD1 RREB1 SIPA1 H1-7 RPL7L1 LTBP3 TFDP2 SHF DDX1
Column: Table1.XLSX-ST10-Unnamed_3
Caption: Click here for additional data file

Genes (24): RGS19 PIP5K1B SLC22A3 EIF1AD COXFA4L3 RNF7 GNMT ATP1B3 SLC30A4-AS1 SLC28A2 KCNQ2 LTBP3 SCYL1 SIPA1 RSPH9 MAP3K11 OPRL1 SHF PPDPF OVOL1 CST6 ZBTB46 GATM DDX1
Column: Table1.XLSX-ST11-Unnamed_3
Caption: Click here for additional data file

Paper: PMC9660290
